Paper: PMC4714453
Source: Rummagene, which extracts columns of genes from supplementary tables. Genes are given as human symbols even where the study used another organism, and not in the table's order.

Column: 12866_2016_624_MOESM1_ESM.docx-0-Human_ortholog_or_related_gene
Genes (11): ABCB1, ATG16L1, CYLD, HNF4A, LRRK2, MUC3A, NUMB, PRKN, RAB32, SLC30A8, XBP1
